Paper: PMC5519450
Gene lists read by software from the paper's tables and supplementary files (Rummagene). Names were converted to human gene symbols, whatever the organism studied; row order is not kept.

Column: onc201725x5.xls-Sheet1-Symbol
Caption: Click here for additional data file
Genes (1710): TRIM13 SLC37A3 INTS6L PTPN23 MBNL2 PCDHB12 COL6A2 MEIS1 RPL22L1 HMCN1 DIRAS3 CREB5 CRMP1 HPSE GTF2A2 GNAZ OSR1 HBD TMEM25 CNOT6L MRPL34 PYDC1 PYROXD1 UNKL IDS AK5 FAT2 POLM C11orf58 ZPLD1 KIF1A DEPDC1B RNF13 ANKRD29 PRXL2C OCRL IL19 SNX13 NR4A1 HMOX2 FAM234B KCNH3 YKT6 USP37 MR1 AGBL2 FBXO2 HEY2 CASP7 LRRC41 CYP26B1 SNAPC3 DENND2B SLC35D1 CHMP7 ALDH9A1 NEURL1 DTYMK CBFB SYNE1 GYPB LNPK ZNF484 ZNRF2 ADCY1 METTL2B S1PR2 NDUFS2 DISC1 SYT17 LIN54 MAGIX RHOF ALPK3 RIPPLY1 ZFAND5 UGT3A2 NT5DC3 RHBDL2 CITED2 CDC14B CCDC80 XXYLT1 ZNF488 RNF41 TP53INP2 SLC4A4 NLRX1 GLTPD2 SDF4 REEP1 POLD4 CADM1 OR8S1 HEATR5A CAPN10 MIF4GD TNNC1 RNF122 FGFRL1 AAMDC IL17B DAXX ELL3 GAS7 DTWD2 IDUA CDC42SE1 STK25 UBE3B VNN1 OR5F1 RNF112 RDX ZMAT4 SLC15A4 PEG3 RSL1D1 CLDN10 REEP4 FOXL1 BANK1 PPM1L PA2G4 BEND6 PDAP1 USP46 MRPS2 DHRS7 FAM13A METTL25 OTOP3 SEC16A ZKSCAN5 PRMT2 GLYR1 SH3PXD2A BRCA1 KYNU HOMER3 CIB2 MOSPD2 SIDT2 COQ10A CDCA2 GRSF1 WDR43 TAF1B QDPR SH3RF1 EDEM2 SCRN3 BHLHE41 FHL1 AARD CFAP20 CADM2 LRIT1 NCOR2 VARS2 SAP30BP KPTN CFLAR RASGRF1 FKBP5 SLC22A17 SLC13A4 CASP2 BET1 BCR PRSS12 TAS2R4 POLDIP3 C1orf216 SLC44A4 LRRC3 ROPN1L MTG2 TMT1B MORN2 MAPRE2 CORT ARHGAP29 EGR2 OTUD6B GOLGA8J B4GALT3 MKLN1 SYNPO MYLK4 FCHO2 TMEM132B MACC1 POLR3B PABIR3 LRRC49 MYO18A ABTB1 ZNF549 MARCKS HEY1 CCDC82 MED28 TLE1 RORA BMAL1 BLCAP TP53RK C18orf54 CREM PHIP CSTF3 RAB3IP NUFIP1 BEND3 DRC3 ZNF630 TNFAIP1 TRMO KDM4C TMEM138 GIMAP2 BCAS1 SLC4A8 VPS54 PLPP3 RNF5 FARP2 ZNF777 HELT PAX5 COL2A1 OR1S2 WDR91 PRPS2 UQCC1 LXN EPDR1 PMP22 ABHD16A UFL1 MALRD1 GALC FAABTP FDX1 C2CD4A SAMD4B VEZT ABI2 RFX2 PRRG1 SPSB2 RPS6KB2 RPL10L PROM2 TAF9B HUWE1 CDKN3 SENP2 SLCO4A1 FDXACB1 BTBD3 CALHM3 TBK1 DNTTIP2 DCTN1 LYPLA2 C1GALT1 RALGPS2 BORCS7 PPP1R12A KCNJ16 MAPDA GON4L FKBP10 RBPMS2 CENPN LIM2 WDR41 SPATA4 DNAJB4 PPP1R3E CEP57L1 NUP88 RD3 SEZ6L2 AGPS SRSF12 NAP1L1 CCNL2 ENC1 INPP5K MSMB CDKL3 RBM8A ZNF319 SLC2A9 CPPED1 PGBD4 STK38 SYNGR1 UBL7 POMT2 NAA38 TBCEL HOXB3 GTPBP3 SH3GLB2 GLB1L BAZ2A MYDGF CCNB3 ANKRD46 NIN SLC25A15 SACK1H AGXT KCTD6 ZNF616 ZBED3 USP32 GPSM2 SORBS2 ARK2N FOXA1 ALG5 S1PR1 SQSTM1 FGD6 RHOBTB2 IRAG1 ENTREP3 CCNE2 SRSF7 PDCD2 STXBP6 MAPK9 PDE1A BTG2 SLITRK5 APH1B CNBD2 TRIML1 IGFBP5 MATK LIG3 STAT2 C4BPB HSDL1 EEIG2 F12 VWA5A ZNF202 HINFP ATL1 REM2 ANXA4 SORD HSPA9 RPS6KL1 MAPK1 PCGF6 PTGIS SUPT20H CARD11 APP ANOS1 TPRG1 LARS1 ANKS6 OR52A5 GLTP ECHDC2 METTL2A JRKL NAGK CACNB1 RIPK4 EME2 VPS13A PAX8 COIL APPBP2 TIMP1 FAM167A PML IGSF3 EFNA4 CASKIN2 IFT46 ATP6AP1 TNFAIP2 FOXRED1 UNG POGLUT3 PLSCR1 SYT13 CADM3 PCDHGA3 DUSP6 FECH ERCC2 AKAP13 OS9 PBDC1 TMEM8B KLF11 KRT40 GABBR2 LIMS2 KRT74 ACAD8 TBCD ZNF165 ZFHX4 LRAT ORAI2 CNOT1 RRAGD MISO1 EARS2 NAP1L5 RELCH VIL1 SERPINB13 CBX2 APOBEC1 FAM117B ATP8B1 MPP1 ELOA S100A4 SHFL PCDHB6 AK9 PHTF1 RGCC FBXO9 SUSD5 SAMD10 EDAR ZNF250 INTS3 NABP2 PHF14 AP2A2 ENAH DECR2 ALDH7A1 GPR82 RAB2A PLXNA2 SMARCC2 RAB17 HCCS RBM42 GGPS1 ERCC6L2 MYF5 IL20RA EMILIN1 CNKSR3 TMC6 NPDC1 RBM22 CADPS2 LRIG1 TRIOBP OSBP2 GNG12 TXNDC15 PPP1R12B TES ZNF248 SPAG17 NPY1R DSE EFCAB14 WLS PDGFRB DMKN FAM221A SMIM8 PGAP4 LRRC8A TRIB2 MAN2B2 RNF32 NUDT21 MKS1 GBP2 TNNT2 RINT1 SLC44A3 ACOT13 BRD10 GYS1 RASSF8 TENT5A RNF26 PDSS2 ASB6 BBS10 STAG1 DDIT4 B3GALT1 CST3 RHOXF1 AHCYL1 SLC25A19 CIART KLHL8 ARMCX6 CDC42BPA ELOVL7 RFTN1 NRROS IL34 UTRN NLGN3 SNX22 SZRD1 PRDM6 CSRP1 PDCD1 IL6R SRXN1 CCN2 CTR9 NKX2-1 KLHDC1 TMPPE CLCN3 ATP6AP2 RANBP6 GET1 SH3GLB1 RPL36 PRPSAP2 TBC1D9 NACC1 BMP1 ADAM8 NDUFB6 RELN NBPF3 SLC18B1 NFYA SLC16A4 SETMAR SLC2A1 METTL5 REEP5 AKR1C2 DLG2 CSNK2A2 PODN GNG2 SH3BGRL2 DCP1A CABLES1 CLPTM1 CDH6 EIF4E3 CFTR C12orf56 HADHA FMO5 HPRT1 PRKAR1A FAAP20 BNC1 IPO5 RDH8 IL2RG STBD1 HELB CARM1 FGFR1OP2 NAE1 GSTA1 PPA2 TMEM128 CCT6B LRRC7 AGPAT3 TMEM260 JPH4 CAPN12 GREB1 CA12 DSTYK DNMT3B BTN3A2 GSR NEK2 ZNF418 MYO5C SULF1 TPM4 ARHGAP26 ADAMTS13 FRY SKAP2 TBC1D9B ASIC1 USP42 ATP6V0A1 ALDH2 SEC11C INPP5E CFAP69 ZNF185 IFI27L2 ROR2 TRIB3 BLM ZNF614 GRIN1 SLC45A4 FAM133A KLHL11 SPMAP1 ANKRD16 SUSD4 HINT1 ST6GALNAC2 NAXD C1orf21 EHD3 PPP4C GATAD2A IER5 BMF RWDD1 GSTZ1 ELK4 PLEKHS1 MYCN TTC8 PIK3AP1 KIFAP3 CYP2U1 LRRC8C CARD8 CFAP300 PRDM8 MARVELD2 KREMEN2 CAPN2 PUS10 LOXL3 MAN1B1 AACS CAST CCDC107 ZNF718 HMGA1 DTNBP1 C19orf18 COMMD8 SPARC CLCN4 CALCOCO2 FAM149B1 TERF1 MMP17 NUFIP2 ZFYVE9 MOSPD1 ATF7 VAC14 MTAP LPCAT3 SESN1 ZDHHC16 GANAB ZBTB39 ITGB4 NRXN3 CDK20 CUTC GM2A CNTNAP1 MSR1 AIF1L COL5A2 ZDHHC22 SMIM14 DDHD2 RSF1 KCNQ4 INPPL1 F7 UVSSA TBC1D25 PRDM13 ZNF571 PSME4 KRT15 METTL27 RDH13 LMNA DIPK2A LANCL1 FRMD3 COL23A1 OAF HNRNPU SMIM5 TSPO EXOC3L1 SDC3 SYNGR3 TAF3 DIPK1B STK38L SRF RAPGEF3 TULP3 KIAA1217 NCAM1 TASP1 PPP1R27 KRT8 GPX3 KIF21B SPOCK2 BCLAF1 ENOSF1 SLC6A6 ZNF670 SNX19 SEMA4C BCL2L11 DHRS13 SMIM15 GORAB GOLIM4 PEX7 UBE2E3 CABP7 ATP6V0A2 LAMA2 MAGEC1 MICALL1 GNPNAT1 SARDH ZNF582 C1QTNF3 KCNK13 GINM1 ZNF536 TOMM70 MTDH CEBPD ZC3H18 ZNF576 JRK TNKS2 ZIC5 APOE DET1 HEBP1 SAP18 NUP160 TP53I13 OLFML1 PLAT MDFIC RBBP8 ALCAM ENPP3 NSD1 ANG C2orf69 ZNF69 FRMD5 SRCAP RAPGEF6 ADAP2 C14orf119 CBY1 GOLGA7 PLCE1 SYDE1 CIZ1 APOBEC3G ZNF212 TRPV4 TBX18 AMMECR1L VPS13D ZNF558 ZNF470 ZC3H7A FAR2 CD74 DKK2 NQO1 TMED10 ADAM15 KMT2A RCOR1 ASB7 KATNB1 USF2 POT1 PELI1 ZNF544 ASXL1 NDUFB4 ZNF746 MCM9 NDRG4 FAM13C SPR C20orf144 NFRKB TUBE1 HYCC1 MGST1 ZBTB26 PKN2 CARMIL2 ZNF287 ANXA2R CTSB CS SIX1 RNH1 ATXN7L3B ZNF714 PITHD1 EPGN MADCAM1 STAT5B EYA3 FAM3C TMEM54 PCLO HDIP1 UCP2 CSNK1G2 MSANTD1 ATP5IF1 MORN4 C1GALT1C1 ZNF25 MSL1 EFHD1 SNCAIP ARID3B USP31 CHST3 TAMM41 RHOU FAM107B NOD1 KCTD18 JAG1 PHGR1 NCR1 STK11IP FAM221B HDAC2 ANKRD36 TRAPPC6B LAMA1 FGFR2 RASSF1 FOLR3 CNN1 SPOUT1 THAP12 ERLIN1 PTPN7 TAB3 SVIP HYOU1 THRAP3 TBATA RBMS1 S100A13 TENM2 CAPN7 EPHB3 MAZ POLR3GL NAPA SPTB TSPAN1 PIP4K2B CEP19 TENT4B RPN2 TLR5 ZNF180 RAP1A HES6 ZNF791 NIPAL3 SORL1 EPHA1 MROH1 RTN4IP1 NCKIPSD WASHC4 TSHZ2 ASF1A HMGN5 NAB1 TCAIM OSTM1 TFCP2 SLC41A2 CAV2 SEL1L PAIP1 SLC47A1 IL6 NR2C1 DLG3 GUCY1A2 RBM28 KCNH2 PPP1R21 PIWIL4 RHD DZIP3 CLK1 RAB15 VMA22 HECTD2 TBX3 FYTTD1 APOL3 PRKAG1 NIPSNAP3A SGCE LYNX1 AUH NUP85 L3MBTL4 NSMCE4A AXIN1 HADHB NMNAT2 BBS1 FCRL2 KPNA1 AFAP1L2 LRRC57 MSRB2 TMEM31 MLEC INO80D FLOT1 PWWP2A DENND2D WNT2 SSNA1 OXGR1 CARF EIF5 BTN3A1 PHLDA3 NDUFAF7 YJU2B ARL6IP5 RBM15 ZNF652 MAP3K13 PUSL1 TXLNA IBA57 MT1F SMIM13 C20orf202 TAF6 PTER APOBEC3C NEO1 ECM2 PCSK1N EXT2 RNF180 GDF15 RBMS2 SLC6A8 CMTM3 EXTL3 ODC1 PDE9A PLAA HSPA12A TMEM68 RPP25 PPIA CAMK2B SSX2IP ATOH8 RRAGC DNAI7 SHC1 C1QTNF1 SERINC5 LIAS DNAAF2 TPST2 ARV1 TRAPPC11 CNST TP53 RALGAPA1 PCGF5 EHF ZNF496 TMEM167A ARMC8 ACP2 KIAA0513 HPCAL1 KIFC3 PPP2R2A WDR5B NSG1 NR2F2 FAS DLX4 PHF10 ZNF398 IFT122 ATP6V0D2 CCDC91 FZD4 SELENOT GMIP TTC13 P3H1 CEP250 SAT1 SNX5 PRIMA1 PHLDB2 PIGF IRGQ PHF8 MORF4L1 NACC2 AGO4 AP1M2 PRTFDC1 DRC10 AKR1C3 TMEM131L ARSA BIVM ELAVL3 TMEM41B TRMT10A NRG2 EOGT CCM2L FUT4 SLC9B2 XRCC4 LZTS1 WSB2 DHRS3 CTCF FADD LRRC8B WSB1 RABGAP1L PDS5A CCDC85A PPWD1 SAAL1 MYO5A CBR4 HIPK1 MGAT4A SRPRA IRAK4 PRMT2IP ETV1 AKAP1 EPB41L5 ZNF468 EIF2S2 TRAF7 RUBCNL TTLL2 CCDC167 MESP1 EPM2A AKT2 PPP1R3B FRA10AC1 HTR3C SOX9 TET3 KDM5A XTBD1 ANP32A TCHH NXF1 FXN TMEM140 SLC5A6 LOXL1 NCS1 RHOBTB3 KCNIP3 PDLIM1 FAM111B ECHDC1 MYL6B IL1R1 DNAJB12 VAV1 NUP98 ADD1 BOLA3 GPD2 XPR1 LYPD1 SCRN2 MZT2A SMCO4 ZNF480 AARS2 TRPM1 MAPK12 PRMT6 ADAM17 PAQR4 TRIM5 RNPEPL1 RNF170 STPG2 TEK CPEB2 PBLD ALDH5A1 CALHM6 PDE8A EPHB1 PBX1 ATF5 MAST2 UBE2J1 NES TCF7 CLIP4 LIMK2 ZMYM2 ETFB TREML2 ATP1B1 SLC34A2 LDLRAD3 ANKRD24 NCBP2 MACROH2A2 ALPL GJB6 TRIM14 DVL1 EEIG1 PIM3 SPAG9 ZNF274 SC5D AMN1 MMAA POLR1B MAPT OGDH HEYL SYT11 NOL6 HSD17B7 C8orf82 PIGH MFSD6 EPB41L4B MSI1 NCF2 ARFGAP1 TMEM178A YIF1B PFAS MRPL48 WDR55 MYL7 CPM SLC37A4 CSNK1A1 PLCG1 UQCRQ MBOAT7 BRD2 DYRK3 HOXD8 PLPP2 PPM1D MAT1A FOXP4 EPPK1 RPL4 SYT2 PPL SCN2A RBM7 PSPC1 HES2 TBC1D1 CDK2AP2 GSS MGLL NUP62 MTSS2 ADGRG3 TK1 SLC35A1 CCL28 PRICKLE3 BEX1 DEF8 MAPKBP1 MGST3 RASGEF1B SARAF OR4C45 PMAIP1 MAP6D1 TIAL1 HSPB8 SLC6A12 SAMD15 ICE2 ZNF608 TRMT1L GDAP1 OTUD4 LPGAT1 APLP1 CLDN18 SH3BGRL SAMD11 ERBB3 SKIC8 SGTB PASK SLC25A21 CALR WRNIP1 KCNE5 IRF1 CCDC57 ABCA3 NAV3 SEMA3F PLEKHG1 DDB1 ADPRM FEZ1 AGAP1 ZNF106 RTKN C2orf15 CD8A ETFDH CRLF3 KCNG1 CD36 CRISPLD2 FAM162A UBAP2L EIF2AK1 GJC1 CFAP46 KLRG1 SCARB1 TMBIM4 COL3A1 SLC30A2 TANGO6 OSGEPL1 KRT9 SNX10 NDUFAF3 ZNF280C PLEKHN1 LRRN1 RFC1 YDJC CDK2AP1 NECAP1 NDUFB3 THRB CDC50A XRRA1 CD79A RAPGEF2 BEST1 ZNF331 ARL2BP MFAP5 RDM1 TBCB TNS4 ADD2 P4HTM TCHP DNPEP ZNF518B FAM50B PMPCB SLC29A1 NF1 GLRB TSPAN14 GSTK1 IFT56 POLR2H BCL7A RPA3 AGFG2 ADAM28 IMMP1L LTO1 RIF1 PTTG1IP C5orf52 MRPL23 ZNF540 IL21R ARSB GATA2 SH3GL3 LONRF1 GCDH ZFAND4 TPD52L1 BPGM MMUT SLC17A5 KLHL25 CEP78 OAT RIMS2 ARL4A PTPRG DFFB PADI2 CTRL SUN1 ZNF584 DOK1 PAGR1 SYNDIG1L TANC1 NAA60 SCN2B GON7 GOT2 LRRCC1 PGAP6 OPRK1 ZNF28 GTSF1 SCIN PCCB PDZD2 TSC22D4 CTTNBP2NL PICALM SVIL CASP8 LRP6 FAM229B NEDD4 CALML4 B3GNT4 CD47 ELMO2 ASTN2 AADAT HELLS C4orf33 C5orf24 FBP1 PAFAH1B3 CCNY RO60 RIPK3 ATP7A ZCCHC2 NAPG NSUN7 AKIRIN1 PPP1R2 ZNF367 LRRTM4 PABIR2 SLC43A2 LSM11 OR7C2 CAMK2D CFL2 TRIP11 B3GNT7 BNIP3L ARMCX2 HDAC4 ATP10D UBE2B CIAO2A PODXL2 SHKBP1 AADACL4 SELENOI RAB13 HSPA4L ANKRD12 MED1 ADCY9 THEM4 PPP4R4 TEX261 ADAMTSL1 STRBP GDPD1 FXYD1 DKKL1 FBXO28 IQCE PLEKHA2 AZI2 COX7A1 THUMPD2 CD82 GALNT12 CEBPA UBE2L3 DSCAML1 KLHL18 SPACA9 TSLIG3C REX1BD TSPOAP1 MOCS1 FXYD3 DENND4B BTN2A2 DENR MYD88 MSRB3 GID8 RABGGTA STAT6 IDE UBE2Q1 PDIA4 TM9SF4 CHLSN DHX30 VWA1 CD200 CNOT3 ISL1 NUP37 GAD2 SEC62 TPGS2 MRPS27 NGEF SCD5 PALM ZC3H11D EFR3A GATA5 CREB1 SUCO SIGMAR1 APBB2 UBR3 ERMP1 NEK11 PLD3 MRPS11 ADAM10 SOX8 ARHGAP27 ZNF589 SBSPON CLUL1 RBP7 CKS1B CCNC ABHD12 NCAPG2 TBC1D10B STK35 KLHL2 GNPDA2 PPP3CA MYO19 NFIC ATP6V1G2 ZNF592 SIRT3 TRAK2 ZNF45 BTC USP45 PTGR3 STEAP3 GFAP ADRB3 LAPTM4A KDELR1 TRMT6 PWP1 DHRS12 TIPIN WDR59 DMRT1 NANP PSORS1C1 LGALSL GABRP KAT2B NAA25 LMNB2 MLLT1 KIAA0040 TMEM144 PSMD9 ATP6V1H WDR70 PIBF1 FKTN SSR1 PDLIM5 MXI1 R3HCC1L ZNF251 WDR6 AFF3 SPON1 IRX5 GLI1 ZNF511 BZW1 DARS2 YPEL5 USP24 GSTA4 SNX9 SPIN1 ARL3 NOC3L PDGFA CYB5B ANGPTL2 MANSC4 DTD1 SMPX MYH7B NPM1 PEX3 SYNE2 STARD13 PSMD10 TLE4 ASPNAT SASH1 FZD5 ZNF284 ARHGEF26 ADM2 HPGD RHOG CNKSR2 HFE CTNNA1 ULK3 ZNF593 ZMYND11 GABRA2 DIAPH1 TREML1 SYCE3 POU2F2 SP100 HM13 CDS1 LETM2 DGAT2 TARBP1 PHTF2 R3HCC1 PIGR TRPM7 COPRS ZSCAN12 RNF216 ZC3H10 PDE4D TNNC2 PXYLP1 LPAR1 TNPO1 KDR ADARB1 HECW1 NDUFC1 RIPOR2 KLHL29 PLEKHG4B CASP1 ST6GALNAC4 CRNN ELOC BACE1 TKFC GUCA1A GCNT1 SRD5A3 LEF1 MFGE8 MRTFB KIDINS220 ZFYVE27 GRB14 DOCK6 RYK UBE2A CATSPERE HS6ST3 RPIA ANGPTL8 MFAP2 FLVCR2 FAM76A PLAGL1 RAD52 ERCC8 APBA1 LAMB4 NSMCE3 GATC SURF2 SPDL1 PHC2 SANBR P2RX4 DYNC2LI1 COL13A1 MSN NFKB1 NKIRAS2 POFUT1 CLDN11 POLR2J PID1 GUF1 CDH22 FXYD5 MPRIP EIF4EBP1 ISCU CTBP2 UGT8 PTBP3 PRDX5 UTS2B ASAH1 TAGAP DCTD ZNF2 RNF207 STARD3NL TTC23 ZNF853 VANGL1 DBH FLT4 GPR39 TP53BP2 CYSLTR1 LRRFIP1 RIMS1 NQO2 SLC11A1 ZNF273 ZHX3 YJEFN3 GTF2IRD2 HDDC3 JKAMP NFYB TRMT2A GAPVD1 SEC22A EXOC3L4
